Paper: PMC13250110
Gene lists read by software from the paper's tables and supplementary files (Rummagene). Names were converted to human gene symbols, whatever the organism studied; row order is not kept.

Column: 41598_2026_50440_MOESM1_ESM.xlsx-4_Kelley_vs_HSF1Base-Unnamed_1
Genes (98): ABCA1, ACSL3, AKIP1, ALDH3B1, AMACR, APOL6, ARMCX5, ATF3, ATG7, ATP5F1D, AZIN1, B4GALT1, BBLN, CALR, CAVIN3, CBS, CCDC85B, CCN1, CDC42EP1, CDC42EP3, CDK2AP2, CDKN1A, CEBPD, CFLAR, CHIC2, CHST2, CIRBP, CTSD, CXCL2, CXCL3, DDIT3, DYRK4, ECM2, EIF1, EIF2S2, EREG, FBXO4, FOSL2, GADD45A, GADD45B, H1-0, H1-10, H2AC18, H2AC6, H2BC21, HGS, ICAM1, IFIT2, IL32, IRF1, KLF2, KLF4, LRRC59, MICAL2, N4BP2L2, NFKB2, NGF, NUCB2, NUDT18, NUDT4, PDIA3, PHLDA3, PLEKHF2, PTX3, PVR, PXDC1, RALY, RBCK1, RCN1, RELB, RIOK3, RND3, RNF19B, RUSC2, SCAMP4, SDF2L1, SEC31A, SENP6, SERP1, SERPINH1, SHB, SIAH2, SLC35F6, SMAD1, SRP68, STC2, TGDS, TPRA1, TRIB3, TSC22D3, TUFT1, UNG, XAB2, XBP1, ZNF140, ZNF274, ZNHIT2, ZNRD2
